Paper: PMC11667124
Gene lists read by software from the paper's tables and supplementary files (Rummagene). Names were converted to human gene symbols, whatever the organism studied; row order is not kept.

Column: mmc3.xls-BLA_Molecular_function-Genes
Genes (42): ANGPT1, CACNA2D2, CCN3, CD4, CHAT, COL3A1, DDC, DGKK, DRD1, ECEL1, ESYT3, FOXJ1, GABRQ, GPR149, GPR6, GPR88, IDO1, INHBA, ISL1, NDST4, NMBR, NPR3, NT5E, PDE10A, PDE11A, PDE7B, PEG10, PENK, PON3, PPP1R1B, PTGDS, RASGRP2, RGS9, SCN4B, SCN7A, SCUBE3, SH3RF2, SIX3, SLC32A1, SLC35D3, SLC5A7, SP7

Column: mmc4.xls-Upstream_regulators_of_overlap-Upstream_Regulator
Genes (14): AGT, BDNF, CNTF, CREB1, DRD2, ESR2, GDNF, HTT, IGF1, IL1B, RARA, RARB, TNF, ZNF503
